Gene lists read by software from the paper's tables and supplementary files (Rummagene). Names were converted to human gene symbols, whatever the organism studied; row order is not kept.

Genes (9): ABCC2 ASRGL1 CD48 CR1 KYAT1 SSBP1 TTLL3 ZNF140 ZNF420
Column: pbio.3001826.s004.xlsx-Sheet1-Unnamed_7
Caption: 5B, respectively. The ESA groups for each provirus listed in 1B are presented in **S1 Table**  Expressed HML-2 provirus reference.It lists all expressed HML-2 proviruses and necessary information for each provirus including chromosomal coordinates, intact ORFs, and earliest shared ancestor group. These data were assembled from Subramanian and colleagues [8] and Wildschutte and collegues [10], along with our own work on the intact ORFs.(XLSX)  Click here for additional data file

Paper: PMC9578601
